Source: Rummagene, which extracts columns of genes from supplementary tables. Genes are given as human symbols even where the study used another organism, and not in the table's order.

Genes (2311): A2M, A4GALT, AADAT, AANAT, AASDHPPT, AATF, ABCA1, ABCB10, ABCB9, ABCC8, ABCD1, ABCD3, ABCG4, ABHD11, ABHD15, ABHD4, ABR, ABTB1, ACAA1, ACAD10, ACADSB, ACHE, ACOT1, ACOT4, ACTL10, ACTL6B, ACTR6, ACVR1B, ACVR2B, ADAM19, ADAM23, ADAMTS10, ADAMTS2, ADAMTSL5, ADAR, ADARB1, ADCY7, ADD3, ADGRB3, ADGRL3, ADIPOR1, ADM2, ADORA1, ADORA2B, ADPRH, ADPRM, AFAP1, AFAP1L2, AGO2, AHNAK, AHNAK2, AHRR, AIF1L, AJM1, AK1, AK2, AKAP12, AKAP3, AKAP5, AKAP6, AKAP9, AKNA, ALDH1A1, ALDH1A3, ALDH2, ALDH3A2, ALDOC, ALG10B, ALG12, ALKBH8, ALS2CL, ALX1, ALX4, AMMECR1L, AMOTL2, ANAPC15, ANGPTL1, ANGPTL4, ANK1, ANKDD1A, ANKIB1, ANKRD1, ANKRD10, ANKRD26, ANKRD29, ANKRD31, ANKRD34B, ANKRD37, ANKRD40, ANKRD46, ANKRD52, ANKS6, ANO10, ANO6, ANO7, ANO8, ANP32A, ANP32E, ANXA4, AOX1, AP1G2, AP4S1, AP5Z1, APBB1, APCDD1, APLP2, APPBP2, APPL1, APPL2, AQP11, AQR, ARB2A, ARCN1, ARFGEF3, ARG2, ARHGAP23, ARHGAP8, ARHGDIG, ARHGEF19, ARHGEF3, ARHGEF39, ARID4A, ARID5B, ARK2C, ARL10, ARL14EP, ARL4A, ARL6IP6, ARMC2, ARMCX5, ARPC3, ARPC5, ARPP21, ARRB1, ASAH2, ASAH2B, ASAP2, ASB2, ASB3, ASIC3, ASL, ASPHD2, ASS1, ATF1, ATG12, ATG16L2, ATG2B, ATG9A, ATOH8, ATOSA, ATP10D, ATP11A, ATP2A3, ATP2B4, ATP2C1, ATP6V0A2, ATP6V0E1, ATP7B, ATP8B3, ATXN1, ATXN3, ATXN7L3B, AUH, AUTS2, AXDND1, AZI2, AZU1, B3GALT1, B3GNT2, B3GNT4, B4GALNT1, B4GALNT3, B4GALNT4, B4GALT1, B4GALT4, B4GALT5, B9D2, BAIAP2, BAMBI, BARX1, BATF2, BATF3, BBC3, BBS10, BBS12, BBS7, BBX, BCAM, BCAN, BCAS2, BCKDK, BCL11A, BCL11B, BCL2L11, BCL6, BECN1, BEGAIN, BEND4, BEND6, BEND7, BEX4, BFSP1, BHLHA15, BICC1, BICDL1, BMP5, BMP6, BMP8B, BNC2, BNIP2, BNIP3, BNIP3L, BORA, BPNT1, BPNT2, BRD4, BRI3BP, BRIX1, BRSK1, BSPRY, BTBD3, BTG2, BUD23, BYSL, BZW1, C11orf71, C11orf96, C12orf75, C12orf76, C14orf132, C17orf113, C18orf21, C18orf54, C19orf73, C1GALT1, C1GALT1C1, C1QL4, C1orf198, C1orf21, C1orf216, C1orf226, C1orf53, C21orf91, C22orf39, C2CD2, C2CD4C, C2orf72, C3orf52, C5, C6orf52, C8orf58, CA12, CA13, CAB39, CABLES2, CACNA1A, CACNA2D1, CACNB3, CACUL1, CACYBP, CALB2, CALCOCO1, CALD1, CALML6, CAMK2G, CAMK2N1, CAMKK1, CAPN1, CAPS2, CAPZA2, CARD19, CARD9, CARF, CARHSP1, CARS2, CAT, CAVIN1, CBFA2T3, CBR1, CBS, CBX7, CCDC148, CCDC149, CCDC15, CCDC157, CCDC163, CCDC170, CCDC181, CCDC184, CCDC24, CCDC28A, CCDC28B, CCDC30, CCDC38, CCDC40, CCDC78, CCDC85A, CCDC85B, CCDC85C, CCDC88B, CCDC90B, CCND2, CCNE1, CCT6B, CD24, CD4, CD40, CD46, CD59, CD70, CD82, CD83, CD9, CDC37L1, CDC42EP2, CDCA7, CDH12, CDH15, CDH8, CDIPT, CDK18, CDK20, CDK6, CDK7, CDKN1B, CDKN2AIP, CDKN2D, CDO1, CDON, CDS1, CECR2, CEND1, CENPH, CEP162, CEP170B, CEP43, CEP95, CERS5, CES2, CFAP263, CFAP298, CFAP47, CFAP54, CFAP69, CFDP1, CFLAR, CGNL1, CGREF1, CH25H, CHAC1, CHAC2, CHD6, CHGA, CHIC2, CHMP7, CHODL, CHRAC1, CHRM4, CHRNB1, CHST2, CHSY1, CHSY3, CIBAR2, CILP2, CIMAP1B, CIMIP2A, CIMIP5, CIRBP, CIRSR, CISD3, CISH, CLCN2, CLCN3, CLDN11, CLDN23, CLDND1, CLGN, CLIP2, CLIP4, CLK1, CLK4, CLMN, CLN8, CLOCK, CMPK1, CMTM1, CMTM3, CMTM4, CNFN, CNNM4, CNOT4, CNTF, CNTNAP4, COA5, COBL, COCH, COG2, COL1A1, COL23A1, COL26A1, COL2A1, COL4A2, COL4A6, COL6A1, COL7A1, COL9A3, COLEC12, COLGALT2, COMMD3, COMMD4, COMT, COPS7A, COQ10A, COQ5, COQ7, CORO1A, CORO2A, CORO7, COX7C, CPA4, CPAMD8, CPEB2, CPEB3, CPED1, CPLX2, CPNE3, CPNE7, CPPED1, CPSF2, CPT1C, CPTP, CRACD, CRACR2B, CRAT, CREBBP, CREBRF, CREG1, CRELD1, CRIM1, CRIP1, CRIP3, CRISPLD1, CRK, CRLF1, CRNKL1, CRYBG2, CRYZ, CSF1, CSPG5, CSRP1, CT55, CTBP1, CTHRC1, CTR9, CTSK, CTSL, CTSO, CTSV, CTTNBP2NL, CUBN, CUL4B, CUX2, CXCL16, CXCR4, CXXC1, CYB5A, CYBA, CYCS, CYP1A1, CYP26A1, CYP26B1, CYP2J2, CYP4F22, CYP4V2, CYRIB, DACT3, DAP, DAPK1, DAPK2, DCAF16, DCBLD2, DCN, DCP2, DDAH2, DDHD1, DDIT3, DDIT4, DDX21, DDX59, DEGS2, DENND10, DENND1C, DENND2A, DENND6A, DEPDC1, DEPDC1B, DESI2, DET1, DEXI, DGAT2, DHFR, DHRS2, DICER1, DIS3, DISC1, DISP1, DISP2, DISP3, DIXDC1, DLG3, DLL1, DLL3, DLX1, DLX2, DMBX1, DNAAF11, DNAH3, DNAH7, DNAI3, DNAI4, DNAI7, DNAJA2, DNAJB4, DNAJC10, DNAJC2, DNAJC22, DNAJC25, DNAJC6, DNAL4, DNASE1L1, DNHD1, DOC2A, DOCK8, DOK3, DOK4, DOK6, DOLK, DOLPP1, DOP1A, DOP1B, DPH6, DPP4, DPYD, DPYSL5, DRAM1, DRAXIN, DRC3, DRC8, DSC2, DSTN, DTX4, DUSP16, DUSP19, DUSP22, DUSP4, DUSP5, DYNC1I1, DYNC2LI1, DYNLT2, E2F1, EBF3, ECHDC3, EDA, EDNRA, EEA1, EEF1AKMT4, EFEMP2, EFNA3, EGR1, EGR2, EHD2, EHD4, EID2B, EIF2S1, EIF4E2, EIF4EBP2, ELAC1, ELAVL3, ELF4, ELOVL4, ELOVL6, ELOVL7, EMB, EME2, EMILIN1, EMILIN3, EML2, EML3, EMP1, ENAH, ENC1, ENDOD1, ENHO, ENKUR, ENO2, ENOX1, ENPP2, ENTREP3, EOLA1, EOLA2, EP400, EPC1, EPHA10, EPHA2, EPHA5, EPHA8, EPHB3, EPM2A, EPN3, EPOR, EPPK1, EPS8L1, ERBB3, EREG, ERFE, ERO1A, ERRFI1, ERVMER34-1, ESAM, ESX1, ESYT1, ETFBKMT, ETFRF1, ETV1, ETV4, ETV7, EVI5L, EXOSC3, EXOSC5, EXOSC6, EXTL1, EYA2, F8, FAABTP, FAH, FAM110C, FAM114A1, FAM124A, FAM131C, FAM133A, FAM13B, FAM149A, FAM161B, FAM162A, FAM167A, FAM168B, FAM169A, FAM204A, FAM217B, FAM227A, FAM227B, FAM229B, FAM234B, FAM32A, FAM43B, FAM50B, FAM76A, FAM78B, FAM89A, FANCC, FAP, FAR1, FASTKD5, FAT1, FAT4, FBLL1, FBLN2, FBXL20, FBXO15, FBXO2, FBXO27, FBXO32, FBXO33, FBXO36, FBXO44, FBXO48, FBXW4, FCHO1, FCRLB, FERMT3, FEZ1, FGD3, FGD5, FGF2, FGFBP3, FGFR4, FHDC1, FHIP1A, FHOD3, FIBCD1, FIGN, FILIP1L, FLNB, FLT3, FMNL1, FN3K, FNIP1, FOS, FOSB, FOXA1, FOXA3, FOXF2, FOXO1, FOXP1, FRMPD1, FRYL, FSD1, FST, FSTL3, FTCDNL1, FUNDC2, FXYD5, FYRD1, FZD2, FZD6, FZD9, G6PC3, GAB2, GABPB2, GABRD, GABRG1, GABRG3, GAD1, GADD45B, GAL3ST4, GALE, GALK1, GALNS, GALNT12, GALNT14, GALNT6, GALNT9, GAN, GAP43, GAPVD1, GAREM1, GAS2L1, GAS2L3, GATM, GBE1, GBF1, GBX2, GCA, GCG, GCH1, GCNT1, GDF9, GDPD3, GEMIN8, GFOD1, GFPT2, GGACT, GIPC3, GK5, GLI2, GLI3, GLMP, GLRA3, GLS, GLTPD2, GMEB2, GMPR, GNAL, GNAZ, GNB3, GNB4, GNPTAB, GOLGA1, GOLIM4, GOLM1, GORAB, GOT2, GPATCH2, GPC2, GPC4, GPCPD1, GPER1, GPHRB, GPLD1, GPM6A, GPM6B, GPR135, GPR137B, GPR157, GPR27, GPR61, GPR63, GPRASP2, GPRC5C, GPRIN1, GPX8, GREM1, GRIN1, GRIP1, GRIP2, GRK5, GRPEL1, GSDMB, GSDME, GSE1, GSPT1, GSTM4, GTF2A1, GTF2E2, GTF2IRD2B, GTF3C3, GTPBP3, GVQW3, GYS1, H1-6, H2AC19, H2AC20, H2AC6, H2AZ2, H3C6, H4C2, H4C4, H4C8, HABP4, HAGH, HAL, HAND2, HAPLN3, HAS2, HBEGF, HBP1, HDAC11, HDAC5, HDGFL3, HDHD3, HEBP1, HES1, HES2, HESX1, HEY1, HEY2, HEYL, HFE, HFM1, HHEX, HINT1, HIRIP3, HIVEP2, HK1, HK2, HLA-A, HLA-DMA, HLA-E, HLA-F, HLCS, HLF, HMGB3, HMGCLL1, HMOX2, HNRNPD, HNRNPLL, HOOK1, HOOK3, HOXA2, HOXA5, HOXA7, HOXB6, HOXB8, HOXC10, HOXC4, HOXC9, HOXD1, HPCAL4, HPSE, HRAS, HSBP1L1, HSD11B2, HSD17B6, HSD3B7, HSF4, HSP90AB1, HSPA13, HSPA5, HTRA2, HYAL2, HYAL3, IARS2, ICA1, ICAM1, ICOSLG, ID2, IDE, IDH1, IDNK, IFFO2, IFIT1, IFIT5, IFNGR2, IFNLR1, IFT122, IFT46, IFT74, IGDCC3, IGF2BP3, IGFL4, IGSF8, IL10RA, IL11RA, IL17RC, IL1R1, IL1RAP, IL21R, IL6R, IMPA1, IMPACT, INAFM2, INAVA, INF2, ING3, ING4, INO80E, INPP5J, INSM2, INTS14, INTS2, IPPK, IQCE, IQCN, IREB2, IRF1, IRF4, IRF6, ISCA1, ISCU, ISM2, ITGA2, ITGA2B, ITGA5, ITGAV, ITGB3, ITGB4, ITGB7, ITGBL1, ITPR3, ITPRIPL2, ITSN1, IVD, JAG1, JAK3, JAKMIP1, JAKMIP2, JDP2, JHY, JMJD4, JOSD2, JPH1, JUP, KANK3, KANK4, KAT14, KATNA1, KATNAL1, KATNB1, KAZN, KCNA1, KCNAB2, KCNC2, KCND2, KCNH6, KCNJ11, KCNJ12, KCNJ15, KCNK13, KCNK15, KCNK6, KCNMB4, KCNN1, KCNN2, KCNN4, KCNS3, KCNT2, KCTD18, KCTD21, KCTD3, KCTD9, KDELR3, KDM1B, KDM3A, KDM4D, KDM5A, KDM6B, KERA, KHK, KHNYN, KIAA0040, KIAA0825, KIAA1549L, KIDINS220, KIF24, KIF26B, KIF5C, KIF6, KIF9, KIFC3, KLC2, KLC3, KLC4, KLF10, KLF12, KLF13, KLF2, KLF4, KLHDC1, KLHL12, KLHL18, KLHL24, KLHL27, KLHL29, KLHL3, KLLN, KLRG2, KNDC1, KNOP1, KRABD2, KRABD4, KRIT1, KTN1, L1CAM, LACTB, LAMA3, LAMP3, LAP3, LARGE2, LATS2, LCA5, LDAH, LDHA, LDHD, LDLR, LEF1, LEKR1, LENG9, LGALS1, LGALSL, LGI4, LIAT1, LIF, LIMA1, LIMD1, LIMD2, LIN54, LIN7C, LINGO1, LIPG, LIX1, LLGL2, LMBR1, LMNB1, LMNTD2, LMO4, LMTK1, LMTK3, LNP1, LNPK, LOXL2, LOXL3, LPAR2, LPCAT2, LPIN1, LPIN3, LPXN, LRATD2, LRFN5, LRIG1, LRP11, LRP4, LRP8, LRRC10B, LRRC17, LRRC3, LRRC37A3, LRRC37B, LRRC58, LRRC59, LRRC75A, LRRC8A, LRRIQ1, LRRIQ3, LRRK1, LRRN3, LSAMP, LSM11, LSM12, LTAP1, LTBP1, LTBP2, LUM, LYAR, LYN, LYRM7, LYRM9, LZTFL1, LZTR1, LZTS1, LZTS3, MACROH2A1, MAFB, MAGEE1, MAK16, MALRD1, MALT1, MAMDC4, MAML1, MAML3, MAMSTR, MANEA, MANSC1, MAP10, MAP1B, MAP1LC3B, MAP1LC3B2, MAP2K4, MAP3K13, MAP3K14, MAP3K21, MAP3K7, MAP4, MAP6, MAP7, MAPK1, MAPK15, MAPK6, MAPKAPK5, MAPRE2, MARF1, MARK4, MAST2, MAT1A, MATN2, MATN3, MAVS, MBD2, MBLAC2, MBOAT7, MCEE, MCF2L, MCOLN3, MCRIP1, MDC1, ME1, MEAK7, MED1, MED29, MEGF6, MEGF8, MEIOC, MEIS1, MEIS2, MELTF, MESP1, MESP2, METAP1D, METAP2, METTL18, METTL22, MEX3A, MEX3B, MFSD11, MFSD2A, MFSD6, MFSD8, MGAT4B, MICAL2, MICU3, MIDN, MITF, MKRN1, MKRN3, MKX, MLF2, MLKL, MLPH, MLXIPL, MMP10, MMP14, MMP17, MMP24, MMP24OS, MMUT, MNS1, MOB3C, MOCOS, MOK, MORC3, MORN2, MOSPD2, MPG, MPI, MPP7, MPV17L, MPZL1, MRE11, MROH6, MRPL18, MRPL48, MRPS9, MSRB1, MSS51, MST1, MT-ATP6, MT-ATP8, MT-CO3, MT-ND1, MT-ND2, MT-ND6, MT1F, MT1X, MTCL2, MTDH, MTHFSD, MTLN, MTMR10, MTMR11, MTMR12, MTMR2, MTR, MUC1, MVB12A, MVB12B, MVK, MVP, MXD1, MXD4, MXI1, MYB, MYBBP1A, MYBPH, MYCL, MYD88, MYH14, MYH3, MYL5, MYLK2, MYO15B, MYO19, MYO1C, MYO7A, MYOF, MYOM2, MYORG, MYPN, MYT1, N4BP2, N4BP2L1, NAA20, NAALADL2, NABP1, NACC1, NACC2, NAGA, NAGS, NAP1L5, NAT9, NATD1, NAXE, NBEAL2, NBPF4, NBPF6, NCK1, NCOA2, NCS1, NDUFA10, NDUFAF3, NDUFS4, NECAB3, NEDD8, NEIL2, NEK10, NELFB, NEMF, NEURL1B, NEUROG2, NEXMIF, NF2, NFASC, NFIB, NFIC, NFKBID, NHERF2, NHLRC1, NHLRC3, NIBAN1, NIBAN2, NID2, NIN, NIPA1, NIPA2, NKAP, NKX2-3, NKX2-8, NLE1, NLGN1, NLGN2, NLGN4X, NLRP6, NMD3, NME9, NMNAT2, NMNAT3, NMRK1, NOG, NOL3, NOTCH3, NOTUM, NOXA1, NOXRED1, NPAS3, NPEPL1, NPEPPS, NPR1, NPR2, NPTN, NPTX1, NR2F1, NR2F2, NR4A2, NRARP, NRBP2, NRCAM, NRN1, NRTN, NRXN2, NSMCE4A, NT5DC3, NT5E, NT5M, NTN3, NTN4, NTNG2, NTRK1, NTS, NUAK1, NUCKS1, NUDT18, NUDT2, NUDT3, NUDT8, NUMA1, NUMBL, NUP210, NUPR1, NXPH1, NXPH3, NXT2, NYAP1, OAS3, OCA2, OCLN, ODF2L, OGA, OGFRL1, OLA1, OLFM1, OLFM3, OLFML2A, OLFML2B, OLIG2, ONECUT2, OOEP, OPA1, OPLAH, OPN3, OPRL1, OPTN, OR2B6, ORAI2, OSBP2, OSBPL2, OSBPL3, OSBPL5, OSBPL8, OSCP1, OSMR, OSR1, OSTF1, OSTM1, OTUB2, OTULIN, OTX1, OVGP1, OXCT1, OXCT2, P2RY11, P4HA1, P4HA2, P4HA3, PABPC4L, PACC1, PAIP2B, PAK2, PALLD, PAM, PAN3, PANK1, PAOX, PAPLN, PAQR5, PAQR6, PAQR7, PARD3B, PARD6B, PARP16, PARP3, PARVA, PATL1, PBLD, PBX1, PCDH15, PCDHAC1, PCDHGB3, PCGF5, PCMTD1, PCMTD2, PCOLCE2, PCYOX1L, PCYT1A, PDCD10, PDCD4, PDE2A, PDE4A, PDK1, PDLIM1, PDPR, PDZD4, PEA15, PEG3, PELI3, PELO, PEMT, PER2, PER3, PEX1, PEX10, PEX11B, PEX11G, PEX12, PFKFB4, PGF, PGGHG, PGK1, PGLS, PHACTR4, PHC3, PHF20, PHF21A, PHF21B, PHF5A, PHF6, PHF8, PHLDA2, PHLDB1, PHOSPHO2, PIAS2, PIBF1, PIERCE2, PIGM, PIH1D2, PIK3AP1, PIK3C2G, PIK3CB, PIK3CD, PIK3IP1, PIK3R3, PIK3R5, PIM1, PINLYP, PIP5KL1, PITX3, PLA2G15, PLA2G4A, PLA2G4B, PLAC8, PLAG1, PLAU, PLAUR, PLBD1, PLCB3, PLCG1, PLCH1, PLCH2, PLD2, PLEKHA7, PLEKHB2, PLEKHF1, PLEKHG5, PLEKHG6, PLEKHH2, PLEKHM3, PLEKHN1, PLLP, PLOD1, PLOD2, PLPP2, PLPPR3, PLS3, PM20D2, PMEPA1, PMS2, PNKD, PNMA2, PNP, PNPLA6, PNPLA8, POFUT1, POFUT4, POLR1G, POLR2G, POLR3F, POLR3G, POLR3GL, POMGNT1, PORCN, PPFIA3, PPFIA4, PPFIBP2, PPID, PPIL6, PPIP5K2, PPM1J, PPM1K, PPP1R16B, PPP1R3B, PPP1R3G, PPP2R5A, PPP2R5B, PPP2R5C, PPP3CB, PPP4R4, PRDM11, PRDM16, PREB, PREX1, PRICKLE3, PRKACB, PRKCB, PRKCD, PRKD1, PRL, PROCR, PRPH, PRR14, PRR35, PRR5L, PRRG4, PRRT2, PRRT4, PRSS12, PRSS23, PRSS53, PRUNE1, PRXL2C, PSAP, PSCA, PSD, PSD2, PSD3, PSD4, PSMA5, PSMA8, PSMB8, PSPC1, PSRC1, PSTK, PTBP2, PTER, PTGER2, PTGS2, PTK2B, PTP4A3, PTPRH, PTPRJ, PTPRO, PTPRU, PURG, PVR, PYCR1, PYCR3, PYGO1, PYM1, QSOX1, QSOX2, RAB11A, RAB11FIP3, RAB12, RAB14, RAB15, RAB18, RAB20, RAB24, RAB26, RAB2A, RAB3D, RAB3GAP1, RAB3IL1, RAB43, RAB6A, RAB6C, RAB6D, RAB8A, RAB9B, RABEP1, RABGGTB, RAD51AP1, RAD51D, RALGPS1, RANBP3L, RANBP6, RAP1GAP2, RAPGEF4, RARA, RARB, RASD2, RASGEF1A, RASGEF1C, RASGRF1, RASGRP3, RASIP1, RASL11A, RASSF1, RASSF2, RASSF3, RASSF4, RASSF5, RASSF7, RASSF8, RBAK, RBBP7, RBKS, RBM24, RBMS1, RBMS2, RBP7, RCBTB2, RCN3, RCOR3, REEP4, RELB, RELL2, RERG, RERGL, RET, RETREG1, RFK, RFLNA, RFNG, RFTN2, RFXANK, RGMA, RGS10, RGS11, RGS14, RGS16, RGS17, RGS5, RHBDF2, RHBDL1, RHCG, RHOA, RICTOR, RILPL2, RIMKLA, RIMKLB, RIN2, RIOK1, RLIM, RMI2, RMND5A, RNF115, RNF121, RNF141, RNF149, RNF157, RNF20, RNF215, RNF41, RNF6, RNPEP, RO60, ROBO3, ROGDI, ROPN1L, RPA1, RPL14, RPL26L1, RPP25, RPS6KA1, RPS6KA2, RRAGB, RRBP1, RRN3, RSL24D1, RSPH3, RSU1, RTBDN, RTKN, RTN4R, RTN4RL2, RUNDC3A, RWDD4, RXRB, S100A10, S1PR3, SALL4, SAMD15, SAMD8, SAPCD2, SAR1B, SARDH, SARM1, SAXO2, SAXO4, SC5D, SCARF1, SCFD1, SCG3, SCML1, SCN1B, SCN3A, SCN4B, SCN5A, SCP2, SCRT1, SCYL3, SDC4, SDK2, SEC14L2, SEC14L5, SEC23B, SEC24A, SEC24D, SECISBP2, SELENOH, SELENOM, SEMA3D, SEMA3E, SEMA3F, SEMA4C, SEMA4D, SEMA4F, SEMA7A, SENP2, SENP8, SEPTIN1, SEPTIN3, SEPTIN4, SERF2, SERINC2, SERINC5, SERPINE1, SESN2, SESN3, SETD9, SFRP5, SGK1, SGMS1, SGMS2, SH2B3, SH2D2A, SH2D3A, SH2D3C, SH3BGR, SH3BGRL3, SH3BP2, SH3GL3, SH3GLB2, SH3RF2, SHC1, SHC2, SHC4, SHISA4, SHISA8, SHLD1, SHROOM1, SHROOM3, SHTN1, SIAH1, SIK1, SIM2, SIX6, SKA2, SKP2, SLC10A4, SLC10A5, SLC10A7, SLC12A9, SLC15A4, SLC16A13, SLC16A3, SLC1A1, SLC22A23, SLC22A31, SLC24A1, SLC24A4, SLC25A21, SLC25A24, SLC25A30, SLC25A44, SLC25A5, SLC26A6, SLC27A1, SLC27A2, SLC27A3, SLC29A1, SLC2A1, SLC2A3, SLC2A6, SLC30A1, SLC30A8, SLC32A1, SLC35D2, SLC35D3, SLC35G1, SLC37A1, SLC38A9, SLC39A11, SLC39A13, SLC39A4, SLC39A6, SLC39A8, SLC3A1, SLC43A3, SLC44A1, SLC44A2, SLC45A1, SLC45A3, SLC46A1, SLC49A3, SLC4A11, SLC4A3, SLC4A8, SLC51A, SLC60A1, SLC66A3, SLC67A1, SLC67A2, SLC6A6, SLC6A9, SLC75A1, SLC7A1, SLC7A10, SLC7A11, SLC7A2, SLC8B1, SLC9A2, SLC9A5, SLC9A7, SLC9A8, SLC9B1, SLCO3A1, SLCO4A1, SLIT1, SLITRK1, SLITRK5, SMAD9, SMAGP, SMAP2, SMARCB1, SMARCC1, SMIM1, SMIM10L2A, SMIM14, SMIM19, SMKR1, SMO, SMPD1, SMPD2, SMPDL3B, SMS, SMTN, SMTNL2, SMURF2, SNAI3, SNAPC1, SNAPC2, SNIP1, SNPH, SNRNP48, SNX10, SNX12, SNX19, SNX21, SNX22, SOD2, SORD, SOWAHC, SOWAHD, SP7, SP9, SPAG1, SPART, SPATA13, SPATA17, SPATA7, SPATC1, SPATS2L, SPC24, SPECC1L, SPEG, SPHK2, SPIN2B, SPIN4, SPINT1, SPOCK1, SPR, SPSB2, SPSB4, SPTBN5, SQOR, SRBD1, SREK1, SRGAP1, SRP14, SRP68, SRPK2, SRSF12, SRSF4, SSC4D, SSH2, SSH3, SSPN, SSR1, ST6GALNAC3, ST6GALNAC4, ST6GALNAC6, ST8SIA6, STAG1, STAP2, STARD4, STARD8, STAT6, STBD1, STC2, STEEP1, STIM1, STK24, STK3, STK32B, STOX1, STOX2, STRA6, STRBP, STS, STUM, STX11, STX6, STYK1, SUCLA2, SUCLG2, SULT2B1, SUN1, SURF2, SURF4, SUSD1, SUSD2, SYBU, SYN2, SYNE2, SYNGR3, SYNJ2BP, SYNM, SYNPO, SYNPO2, SYP, SYT11, SYT16, SYT3, SYT5, SYT7, SYTL2, TAF12, TAF13, TAF4B, TAGLN, TAMALIN, TANGO2, TAPBP, TAS1R1, TASP1, TBC1D10C, TBC1D19, TBKBP1, TBL1X, TBX5, TBXA2R, TC2N, TCEA3, TCEAL1, TCEANC, TCF15, TCF7, TCF7L2, TCHH, TCL1B, TCN2, TCP11L1, TCTN1, TDRD12, TEAD1, TENT5B, TENT5C, TESC, TESMIN, TFAP2E, TFCP2L1, TFDP2, TFPI2, TGFB3, TGFBR1, TGM2, THAP9, THBS4, THEMIS2, THNSL1, THSD1, THUMPD1, THUMPD2, THY1, TIGD3, TIGD5, TIMELESS, TIMP2, TIPARP, TIPE1, TJP3, TLCD4, TLE3, TLE6, TLL2, TLNRD1, TLX2, TMC6, TMED3, TMED7, TMEM102, TMEM121, TMEM121B, TMEM132B, TMEM141, TMEM151A, TMEM169, TMEM171, TMEM178B, TMEM203, TMEM255B, TMEM256, TMEM33, TMEM42, TMEM44, TMEM52, TMEM64, TMEM74B, TMEM79, TMEM86A, TMEM87B, TMEM88, TMIE, TMOD2, TMTC4, TNFAIP3, TNFRSF11A, TNFRSF21, TNFRSF25, TNNI3, TNNT1, TNRC6A, TNS2, TOGARAM1, TOM1L2, TOMM40L, TOMM5, TOMM70, TOR1B, TOR4A, TOX2, TP53, TP53I13, TP53TG3D, TPD52L1, TPM1, TPMT, TRAK2, TRAPPC2B, TRAPPC6A, TRIM47, TRIM65, TRMT11, TRMT13, TRNP1, TRPC3, TRPM4, TSHZ1, TSNAXIP1, TSPAN12, TSPAN18, TSPAN6, TSPO, TSPYL2, TTC32, TTC39B, TTC6, TTC8, TTC9, TTI2, TTL, TTPA, TTYH2, TUB, TUBA1A, TUBA3C, TUBA4A, TUBG2, TULP3, TXNDC15, TXNIP, TXNRD1, TYMP, TYRO3, TYSND1, TYW1B, U2SURP, UBA5, UBALD1, UBAP1, UBE2F, UBE2G2, UBE2Q2, UBE2W, UBL4A, UBN2, UFL1, UGCG, UIMC1, ULBP2, ULK2, ULK4, UNC119, UNC5B, UNC93B1, USH1C, USP12, USP30, USP32, USP40, USP43, USP51, UTP14A, UTP25, UTRN, VAX2, VDR, VGF, VIT, VPS37D, VPS50, VSIR, VSTM2L, VSTM4, VTI1B, VWA1, VWA5B2, VWCE, WASF1, WASHC4, WASL, WBP1L, WDFY2, WDPCP, WDR20, WDR25, WDR48, WDR5B, WDR86, WDR88, WDTC1, WHAMM, WIPF2, WIPI1, WNK3, WNT10B, WNT2B, XKR7, XPR1, XYLT2, YAF2, YARS1, YJEFN3, YPEL2, ZBTB17, ZBTB18, ZBTB20, ZBTB32, ZBTB41, ZBTB7A, ZC2HC1C, ZC3H15, ZC4H2, ZCCHC14, ZCCHC17, ZCCHC4, ZCRB1, ZDHHC1, ZDHHC11, ZDHHC13, ZDHHC21, ZDHHC22, ZDHHC23, ZDHHC8, ZDHHC9, ZER1, ZFP69B, ZFP91, ZFR2, ZHX3, ZKSCAN1, ZKSCAN8, ZMAT1, ZMIZ1, ZMPSTE24, ZMYND19, ZNF10, ZNF134, ZNF140, ZNF141, ZNF16, ZNF18, ZNF181, ZNF185, ZNF19, ZNF211, ZNF212, ZNF213, ZNF214, ZNF222, ZNF225, ZNF24, ZNF25, ZNF256, ZNF267, ZNF28, ZNF280B, ZNF284, ZNF285, ZNF286A, ZNF32, ZNF333, ZNF34, ZNF345, ZNF347, ZNF362, ZNF367, ZNF385A, ZNF385D, ZNF394, ZNF397, ZNF404, ZNF416, ZNF418, ZNF419, ZNF423, ZNF425, ZNF441, ZNF468, ZNF470, ZNF486, ZNF492, ZNF512B, ZNF513, ZNF518B, ZNF530, ZNF540, ZNF548, ZNF549, ZNF571, ZNF572, ZNF585A, ZNF596, ZNF600, ZNF610, ZNF611, ZNF614, ZNF618, ZNF621, ZNF677, ZNF688, ZNF703, ZNF711, ZNF713, ZNF730, ZNF76, ZNF782, ZNF79, ZNF792, ZNF813, ZNF821, ZNF844, ZNF845, ZNF853, ZNF862, ZNF888, ZNF98, ZNG1B, ZNRF1, ZSCAN5A, ZSWIM2, ZSWIM3, ZZEF1
Column: NIHMS1703954-supplement-Table_S3.xls-DGEs-Table_S3_List_of_differentially_expressed_genes_after_SALL4_KD_in_SNU398_liver_cancer_cells_related_to_Figure_3
Caption: that among 2,695 significantly differentially expressed genes (red circles in Figure 3A; see also **Table S3**)

Genes (395): ABCD3, ACADSB, ACTR6, ADAMTS2, ADAR, ADGRB3, ADIPOR1, AFAP1L2, AKAP6, ALDH1A1, ALG10B, ALKBH8, ALX1, ANAPC15, ANGPTL1, ANK1, ANKRD29, ANO6, AP4S1, APPL1, ARB2A, ARID4A, ARID5B, ARL4A, ARPP21, ASAH2, ATG2B, ATOH8, ATXN1, ATXN7L3B, AUTS2, AXDND1, B3GALT1, BBS10, BBS12, BCL11A, BCL11B, BCL6, BEGAIN, BEND6, BFSP1, BICC1, BMP5, BNIP2, BNIP3, BNIP3L, BTBD3, C1GALT1, C1orf21, CACNA2D1, CACUL1, CACYBP, CAPS2, CBS, CCDC148, CCDC181, CCND2, CDC37L1, CDCA7, CDH12, CDH8, CDK18, CDK6, CEND1, CEP162, CEP95, CFAP54, CFAP69, CHAC2, CHD6, CHSY3, CNTNAP4, COBL, COCH, COL26A1, CPEB2, CPSF2, CREG1, CRIM1, CRIP1, CRISPLD1, CRYZ, CTSO, CTTNBP2NL, CUBN, CXCR4, CYP26B1, DAP, DCN, DDIT3, DDIT4, DDX59, DESI2, DHFR, DHRS2, DICER1, DISP1, DIXDC1, DLX1, DLX2, DNAH7, DNAI7, DNAJB4, DNAJC10, DNAJC6, DPH6, DPP4, DPYD, DSTN, DUSP22, DUSP5, DYNC1I1, DYNC2LI1, EEA1, EGR2, EIF2S1, ELOVL4, EMB, EML2, ENPP2, ERO1A, ERRFI1, ESYT1, ETFRF1, ETV1, EXOSC6, FAM131C, FANCC, FAP, FAT4, FBXO33, FBXO48, FGFBP3, FIGN, FOXA1, FOXO1, FTCDNL1, GABPB2, GABRG1, GABRG3, GBE1, GBF1, GCA, GCG, GFPT2, GLRA3, GLS, GNB4, GPATCH2, GPCPD1, GPM6A, GPR135, GPX8, GRIP1, GSE1, GTF2A1, HAPLN3, HBP1, HINT1, HIVEP2, HMGCLL1, HNRNPLL, HOOK1, HSD11B2, ICA1, IFIT1, IL1R1, ING3, INSM2, INTS14, IRF1, IRF4, ISM2, ITGAV, ITGBL1, JPH1, KANK4, KCNC2, KCNJ11, KCNJ12, KCNMB4, KCNN2, KCNS3, KCTD18, KCTD3, KDM1B, KDM3A, KIAA0825, KIDINS220, KLF10, KLF12, KLLN, KRABD4, KRIT1, KTN1, LCA5, LIN7C, LNPK, LOXL3, LPXN, LRFN5, LRRIQ1, LRRIQ3, LSM11, LTBP1, MAFB, MANEA, MAP3K7, MATN2, MCF2L, MEIS2, MICU3, MKRN3, MNS1, MOK, MPP7, MSS51, MTMR2, MXI1, MYB, MYO15B, MYOF, NAA20, NAALADL2, NBPF4, NEMF, NFASC, NFIB, NFIC, NID2, NIN, NKX2-8, NLGN1, NPAS3, NPEPL1, NR2F1, NR2F2, NT5E, NTN4, NTS, NXPH1, OCA2, ODF2L, OGA, OGFRL1, OLA1, OLFM3, OLFML2B, OPA1, OPRL1, OSBPL8, OTX1, OVGP1, PAIP2B, PARD3B, PARD6B, PBLD, PBX1, PCDH15, PDK1, PDPR, PEG3, PELO, PEX1, PGF, PHACTR4, PIK3C2G, PLA2G4A, PLEKHM3, PMEPA1, PNPLA8, PPFIA4, PPM1J, PPP1R16B, PPP2R5C, PPP3CB, PREX1, PRKACB, PRKD1, PRL, PRRG4, PSAP, PSD, PTBP2, PTGER2, PTGS2, PTPRO, PURG, PYGO1, RANBP3L, RAPGEF4, RARB, RASGEF1A, RASSF2, RASSF8, RERGL, RET, RGMA, RGS17, RGS5, RICTOR, RSU1, RTN4R, SALL4, SAMD8, SCFD1, SCN3A, SCYL3, SEC23B, SEMA3D, SEMA3E, SEMA7A, SESN3, SGMS1, SH2B3, SIX6, SLC24A4, SLC30A1, SLC30A8, SLC35D3, SLC39A8, SLC4A3, SLC7A1, SLC7A11, SLC9A2, SLCO3A1, SLCO4A1, SLITRK1, SLITRK5, SNRNP48, SP9, SPAG1, SPATA17, SPATA7, SPATS2L, SPECC1L, SPR, SRBD1, SRGAP1, SRP14, SSPN, SSR1, ST6GALNAC3, ST8SIA6, STARD4, STK3, SYBU, SYNE2, SYT16, TASP1, TBX5, TCF7L2, TENT5B, TENT5C, TFPI2, THUMPD2, TLL2, TMEM121, TMEM33, TMEM64, TMEM74B, TOGARAM1, TP53TG3D, TPD52L1, TRMT11, TTC32, TTC6, TTC8, TTI2, TXNRD1, UFL1, UNC5B, UNC93B1, USP40, VIT, VPS50, VSTM4, WASHC4, WASL, WDPCP, WDR20, WDR25, XPR1, ZBTB18, ZBTB20, ZC3H15, ZCCHC14, ZDHHC11, ZDHHC13, ZDHHC23, ZHX3, ZMIZ1, ZNF25, ZNF32, ZSWIM2
Column: NIHMS1703954-supplement-Table_S4.xls-Sheet1-Table_S4_List_of_differentially_expressed_genes_near_which_SALL4_CUT_RUN_peaks_were_annotated_related_to_Figure_3
Caption: annotated by their proximity to the nearest transcriptional start site; Figure 3B; see also **Table S4**

Paper: PMC8197658
